Paper: PMC11614520
Source: Rummagene, which extracts columns of genes from supplementary tables. Genes are given as human symbols even where the study used another organism, and not in the table's order.

Column: APS2024-9076988.nxml-Table_1-Gene
Genes (5): DDIT3, GAPDH, MYH11, ATF4, HSPA5
